Gene lists read by software from the paper's tables and supplementary files (Rummagene). Names were converted to human gene symbols, whatever the organism studied; row order is not kept.

Genes (12): CEBPA, DDX41, ERCC6L2, ETV6, FANCA, GATA2, MECOM, RUNX1, SBDS, SRP72, TERT, TPP1
Column: 41375_2022_1515_MOESM3_ESM.xlsx-Somatic_variants-Known_germline_variant
Caption: filtering criteria, corresponding to 27 of the 54 genes analysed (Fig. 1; Supplementary Table **S3**)  Supplementary Table S3

Genes (26): ASXL1, BCOR, BCORL1, CALR, CDKN2A, CEBPA, CSF3R, CUX1, DNMT3A, EZH2, GATA2, IKZF1, KDM6A, NOTCH1, NRAS, PHF6, PTPN11, RAD21, RUNX1, SETBP1, SF3B1, SMC3, STAG2, TET2, TP53, ZRSR2
Column: 41375_2022_1515_MOESM3_ESM.xlsx-Somatic_variants-Somatic_mutation
Caption: filtering criteria, corresponding to 27 of the 54 genes analysed (Fig. 1; Supplementary Table **S3**)  Supplementary Table S3

Genes (53): ABL1, ASXL1, ATRX, BCOR, BCORL1, BRAF, CALR, CBL, CBLB, CBLC, CDKN2A, CEBPA, CSF3R, CUX1, DNMT3A, EZH2, FBXW7, FLT3, GATA1, GATA2, GNAS, HRAS, IDH1, IDH2, IKZF1, JAK2, JAK3, KDM6A, KIT, KMT2A, KRAS, MPL, MYD88, NOTCH1, NPM1, NRAS, PDGFRA, PHF6, PTEN, PTPN11, RAD21, RUNX1, SETBP1, SF3B1, SMC1A, SMC3, SRSF2, STAG2, TET2, TP53, U2AF1, WT1, ZRSR2
Column: 41375_2022_1515_MOESM2_ESM.xlsx-TruSight_Myeloid_Seq_Panel-Gene
Caption: mutations were assessed using a commercial 54-gene TruSight Myeloid Sequencing Panel (Illumina; Supplementary Table **S2**)  Supplementary Table S2

Genes (14): BRCA2, CEBPA, DDX41, ERCC4, ERCC6L2, ETV6, FANCB, FANCI, FANCL, GATA2, PALB2, RUNX1, SBDS, TERT
Column: 41375_2022_1515_MOESM4_ESM.xlsx-Sheet1-Known_germline_variant
Caption: have included 395 MDS/AML patients from across 64 publications (Supplementary Fig. S5; Supplementary Table **S4**)  Supplementary Table S4

Paper: PMC9061295
